Paper: PMC12396419 (part 5 of 10)
Gene lists read by software from the paper's tables and supplementary files (Rummagene). Names were converted to human gene symbols, whatever the organism studied; row order is not kept.

Column: mmc3.xlsx-ALk_ATTR1-1-Gene_names
Genes (626): A2M, ABI3BP, ABLIM1, ACAA2, ACADM, ACADS, ACADVL, ACAT1, ACO2, ACOT13, ACOT9, ACSL1, ACSS1, ACTA1, ACTBL2, ACTN1, ACTN2, ACTN4, ADAMTS1, ADH5, AEBP1, AFG3L2, AHNAK, AIFM1, AK1, AK3, AK4, AKAP3, ALB, ALDH2, ALDH4A1, ALDH6A1, ALDOA, ALDOC, AMBP, ANKRD1, ANXA1, ANXA11, ANXA5, ANXA6, ANXA7, AOC3, APCS, APOA1, APOA4, APOC1, APOE, APOH, APOO, APOOL, ARHGAP1, ARL6IP5, ARPC3, ARPC4, ASAH1, ASPN, ATP1A2, ATP1B1, ATP5F1A, ATP5F1B, ATP5F1C, ATP5F1D, ATP5ME, ATP5MF, ATP5MG, ATP5MK, ATP5PB, ATP5PD, ATP5PF, ATP5PO, BAG3, BANF1, BCAM, BCKDHA, BCKDK, BCL2L13, BDH1, BGN, BSG, C17orf58, C1QB, C1QBP, C1QC, C1orf87, C3, C5, C6, C7, C9, CA1, CA2, CALD1, CALHM2, CALR, CALU, CAMK2D, CANX, CAPN1, CAPZA2, CASQ2, CAT, CAV1, CAVIN1, CAVIN2, CAVIN4, CCDC80, CCL18, CCN1, CD55, CDH13, CDH2, CFH, CFL1, CFL2, CHCHD3, CHST14, CILP, CISD1, CKB, CKM, CKMT2, CLEC3B, CLTC, CLU, COL15A1, COL18A1, COL1A1, COL1A2, COL3A1, COL4A2, COL5A2, COL6A1, COL6A2, COL6A3, COL8A1, COQ8A, COQ9, COX4I1, COX5A, COX5B, COX6B1, COX6C, COX7A1, COX7A2, CP, CPT1B, CRAT, CRIP2, CRLF1, CRYAB, CRYM, CRYZ, CS, CSRP1, CSRP3, CTNNA1, CTNNA2, CTNNA3, CTNNB1, CTSD, CTSF, CTSZ, CXCL12, CYB5B, CYB5R1, CYB5R3, CYC1, CYCS, CYFIP2, DAG1, DCN, DCXR, DECR1, DES, DLAT, DLD, DLST, DMD, DPYSL2, DSG2, DSP, DST, DTNA, DYNC1H1, ECH1, ECHS1, ECI1, ECI2, EEF1A2, EEF1G, EEF2, EGFL7, EGFLAM, EHD2, EHD4, ELN, EMILIN1, ENO1, ERH, ETFA, ETFB, ETFDH, F13A1, F9, FABP3, FABP4, FABP5, FAHD1, FAM162A, FBLN1, FBLN2, FBN1, FGA, FGB, FGG, FH, FHL1, FHL2, FIS1, FLNA, FLNC, FLOT1, FN1, FSCN1, FUNDC2, GAPDH, GASK1B, GBE1, GDI2, GNG12, GOT1, GOT2, GPC1, GPD1L, GPI, GPX3, GSN, GSR, GSTK1, GSTP1, GYS1, H1-0, H4C1, HADH, HADHA, HADHB, HAGH, HBA1, HBB, HBD, HIBADH, HK1, HLA-B, HNRNPA2B1, HNRNPK, HNRNPU, HP, HPX, HRC, HRG, HRNR, HSD17B4, HSDL2, HSP90AA1, HSP90AB1, HSP90B1, HSPA5, HSPA8, HSPA9, HSPB1, HSPB2, HSPB6, HSPB7, HSPD1, HSPG2, HTRA1, HTRA3, IARS2, IDH2, IDH3A, IDH3G, IGFALS, IKBIP, IMMT, ISOC1, ITGB1, ITIH1, ITIH3, ITIH4, ITIH5, JPH2, JUP, KGD4, KIF20B, KRT1, KRT10, KRT15, KRT16, KRT19, KRT2, KRT5, KRT8, KRT9, LAMA2, LAMA4, LAMA5, LAMB1, LAMB2, LAMC1, LBP, LDB3, LDHA, LDHB, LGALS1, LGALS3, LGALS3BP, LMNA, LMO7, LONP1, LRP8, LRPPRC, LTBP1, LTBP2, LUM, MACF1, MAOA, MAOB, MB, MCCC1, MCCC2, MDH1, MDH2, MDK, ME2, METRNL, MFAP5, MFGE8, MGAT1, MGST2, MGST3, MLIP, MPC2, MRPS9, MSN, MT-ATP6, MT-CO1, MT-CO2, MT-CO3, MT-CYB, MT-ND2, MT-ND5, MTFR2, MXRA7, MYBPC3, MYH1, MYH13, MYH2, MYH3, MYH4, MYH6, MYH7, MYH7B, MYH8, MYH9, MYL2, MYL3, MYL4, MYL5, MYO1C, MYOM1, MYOM2, MYOM3, MYOZ2, NACA, NCAM1, NDUFA10, NDUFA11, NDUFA12, NDUFA13, NDUFA5, NDUFA6, NDUFA7, NDUFA8, NDUFA9, NDUFAB1, NDUFB10, NDUFB3, NDUFB4, NDUFB5, NDUFB6, NDUFB8, NDUFB9, NDUFS1, NDUFS2, NDUFS3, NDUFS5, NDUFS7, NDUFV1, NDUFV2, NDUFV3, NEBL, NES, NEXN, NIBAN1, NID1, NID2, NIPSNAP2, NNT, NPPA, NPPB, NRAP, NUCLEOLIN, OAF, OBSCN, OCIAD1, OGDH, OLFML3, OPA1, OR6N2, ORM1, ORM2, OXCT1, P4HB, PALM, PARK7, PCBP2, PCMT1, PCOLCE2, PDHA1, PDHB, PDHX, PDIA3, PDIA6, PDLIM1, PDLIM3, PDLIM5, PEBP1, PFKM, PFN1, PGK1, PGM1, PGM5, PHB1, PHB2, PIK3C2B, PKD1, PKM, PKP2, PLEC, PLG, POPDC2, POSTN, PPIA, PPIB, PPP1R12B, PPP1R12C, PRDX1, PRDX2, PRDX3, PRDX5, PRDX6, PRELP, PRG4, PRSS23, PSMD8, PTGDS, PTGES2, PYGB, QSOX1, RAB10, RACK1, RALB, RAN, RHOT1, RPL19, RPL21, RPL24, RPL29, RPL31, RPL4, RPL7, RPL7A, RPL8, RPLP1, RPLP2, RPS10, RPS16, RPS18, RPS19, RPS20, RPS25, RPS3, RPS4X, RPS6, RPS8, RPSA, RRAS, RSU1, RYR2, S100A1, S100A9, SAA4, SBSN, SCO1, SDHA, SDHB, SEMA3C, SERPINA1, SERPINA3, SERPINB6, SERPINE2, SERPINF1, SERPINF2, SERPING1, SFRP1, SGCB, SGCD, SGCG, SLC25A11, SLC25A12, SLC25A13, SLC25A20, SLC25A3, SLC25A4, SLC25A5, SLC25A6, SLC2A4, SLC4A1, SLC8A1, SLMAP, SMOC2, SMPX, SMYD1, SNTA1, SOD1, SOD2, SOD3, SORBS1, SORBS2, SPON1, SPP2, SPR, SPTAN1, SPTB, SPTBN1, SRI, SRL, SRPX, SSBP1, ST3GAL1, STK33, SUCLA2, SUCLG1, SUCLG2, SULF1, SYNM, SYNPO, SYNPO2, SYNPO2L, SYVN1, TAGLN, TAGLN2, TAOK1, TCAP, TF, TFRC, TGFBI, TGM2, THSD4, TIMM8A, TIMP3, TINAGL1, TLN1, TMED9, TMEM109, TMOD1, TMSB4X, TNC, TNNC1, TNNI3, TNNT2, TNS1, TNXB, TOP1, TPI1, TPM1, TPM2, TPM3, TPM4, TPP1, TRIM4, TST, TTN, TTR, TUBA4A, TUBB, TUBB1, TUBB6, TUFM, TXN, UBLCP1, UGP2, UQCR10, UQCRB, UQCRC1, UQCRC2, UQCRQ, VCAN, VCL, VCP, VDAC1, VDAC2, VDAC3, VIM, VPS35, VTN, VWA1, WDR1, XIRP1, YWHAB, YWHAE, YWHAG, YWHAH, YWHAQ, YWHAZ, ZYX

Column: mmc3.xlsx-ATTR2-1-Gene_names
Genes (578): ABCB11, ABHD11, ABI3BP, ABLIM1, ACAA2, ACADL, ACADM, ACADSB, ACADVL, ACAT1, ACO1, ACO2, ACOT9, ACSL1, ACTA1, ACTN1, ACTN2, ACTN4, ADHFE1, ADRM1, AFG3L2, AHNAK, AIFM1, AK1, AK3, AK4, AKR1A1, ALB, ALDH2, ALDH4A1, ALDH5A1, ALDH6A1, ALDH7A1, ALDH9A1, ALDOA, ALDOC, AMBP, AMOT, ANG, ANXA1, ANXA11, ANXA3, ANXA4, ANXA5, ANXA6, ANXA7, AOC3, APCS, APOA1, APOA4, APOE, ARHGAP44, ARPC3, ASAH1, ATP1B1, ATP2A2, ATP5F1A, ATP5F1B, ATP5F1C, ATP5F1D, ATP5IF1, ATP5ME, ATP5MF, ATP5MG, ATP5PB, ATP5PD, ATP5PF, ATP5PO, BAG3, BAIAP2, BCKDHA, BCL2L13, BDH1, BGN, BLVRB, C16orf96, C1QA, C1QBP, C1QC, C3, C8A, C8G, C9, CALD1, CALML3, CANX, CAPN1, CAPZA2, CASQ2, CAST, CAT, CAVIN1, CAVIN2, CC2D1A, CCDC141, CCT3, CD36, CDC37, CDH13, CDH2, CFH, CFHR1, CFHR5, CFL1, CFL2, CHCHD3, CIRBP, CISD1, CKB, CKM, CKMT2, CLU, CNDP2, COL15A1, COL16A1, COL18A1, COL1A1, COL1A2, COL21A1, COL3A1, COL4A1, COL4A2, COL6A1, COL6A2, COL6A3, COL6A6, COQ10A, COQ8A, COQ9, COX4I1, COX5A, COX5B, COX6C, COX7A1, COX7B2, COXFA4, CPT1B, CRAT, CRIP2, CRYAB, CRYM, CS, CSRP3, CTNNA1, CTNNA3, CTNNB1, CTSD, CYB5R1, CYB5R3, CYC1, CYCS, DBN1, DBT, DCN, DCXR, DDOST, DECR1, DES, DGLUCY, DLAT, DLD, DLST, DMD, DNAJB6, DPYSL2, DSG2, DSP, DSTN, DTNA, DUSP3, DYNC1H1, DYSF, ECH1, ECHS1, ECI1, ECI2, EEF1A2, EEF1B2, EEF1D, EEF1E1, EEF1G, EEF2, EHD4, EIF4H, ELN, EMD, EMILIN1, ENO1, ENO3, EP400, EPDR1, ERH, ERP29, ERP44, ESD, ETFA, ETFB, ETFDH, EZR, FABP3, FABP4, FABP5, FAU, FBLN1, FBLN2, FBLN5, FBN1, FGA, FGB, FGG, FH, FHL1, FHL2, FKBP3, FLG2, FLNA, FLNC, FN1, FNBP1L, FTH1, GAK, GANAB, GAPDH, GDI2, GMEB1, GNB1, GOT1, GOT2, GPC1, GPD1L, GPI, GPX3, GRAMD4, GRHPR, GSN, GSTK1, GSTP1, GUCY2D, GYG1, GYS1, H1-0, H1-5, H3-7, H4C1, HADH, HADHA, HADHB, HBA1, HBB, HBD, HECTD4, HIBADH, HK1, HLA-A, HNRNPA2B1, HNRNPA3, HNRNPK, HNRNPM, HNRNPR, HNRNPU, HP, HRC, HRG, HRNR, HSD17B10, HSDL2, HSP90AA1, HSP90AB1, HSP90B1, HSPA5, HSPA6, HSPA8, HSPA9, HSPB1, HSPB2, HSPB6, HSPB7, HSPD1, HSPE1, HSPG2, IDH2, IDH3A, IDH3B, IKBIP, ILK, IMMT, ISOC1, ITGB1, ITIH1, ITIH2, JUP, KGD4, KIF20B, KPNB1, KRT1, KRT10, KRT14, KRT16, KRT2, KRT5, KRT77, KRT9, LAMA2, LAMA4, LAMA5, LAMB1, LAMB2, LAMC1, LAMTOR1, LASP1, LBP, LDB3, LDHA, LDHB, LGALS1, LGALS3BP, LMNA, LMNB2, LONP1, LPP, LRPPRC, LRRC47, LTBP2, LUM, LYZ, MAOA, MAOB, MAP3K19, MAP4, MAPK1, MB, MCAM, MCCC1, MCCC2, MDH1, MDH2, MFAP4, MFAP5, MIF, MLIP, MSN, MT-CO2, MXRA7, MYBPC3, MYH10, MYH13, MYH3, MYH6, MYH7, MYH7B, MYH9, MYL2, MYL3, MYL4, MYL5, MYLK3, MYOM1, MYOM2, MYOM3, MYOZ2, NACA, NDUFA10, NDUFA12, NDUFA13, NDUFA2, NDUFA6, NDUFA7, NDUFA8, NDUFA9, NDUFAB1, NDUFB10, NDUFB11, NDUFB4, NDUFB5, NDUFB6, NDUFB8, NDUFB9, NDUFS1, NDUFS2, NDUFS3, NDUFS4, NDUFS5, NDUFS6, NDUFS7, NDUFS8, NDUFV1, NDUFV2, NEBL, NES, NID1, NID2, NIPSNAP2, NIPSNAP3B, NLRC5, NNT, NPPA, NTN1, NUCLEOLIN, OBSCN, OGDH, OGN, OPA1, OR6N2, OXCT1, P4HB, PACSIN3, PALMD, PAMR1, PARK7, PCBP1, PCBP2, PCMT1, PCOLCE2, PDCD6IP, PDHA1, PDHB, PDHX, PDIA3, PDIA6, PDLIM1, PDLIM3, PDLIM5, PEBP1, PFKM, PFKP, PGAM2, PGK1, PGM1, PGM5, PHB1, PHB2, PKM, PKP1, PKP2, PLEC, PLG, PLIN4, POSTN, PPIA, PPP1R12B, PPP2R1A, PRDX1, PRDX2, PRDX3, PRDX5, PRDX6, PRELP, PRG4, PRPH, PSMA1, PSMA2, PSMC4, PTGDS, PYGB, PYGM, QDPR, QTRT1, RAN, RNH1, RPL11, RPL13, RPL24, RPL27A, RPL29, RPL31, RPL35A, RPL4, RPL8, RPLP2, RPS16, RPS18, RPS19, RPS28, RPS3A, RPS4X, RPSA, RRAS2, RTCB, S100A1, S100A13, S100A6, SDHA, SDHB, SELENBP1, SERPINA1, SERPINA3, SERPINB6, SERPINC1, SERPINE2, SFPQ, SGCA, SGCD, SLC20A2, SLC25A11, SLC25A12, SLC25A13, SLC25A3, SLC25A4, SLC4A1, SLMAP, SMPX, SOD1, SOD2, SORBS1, SORBS2, SPECC1, SPTAN1, SPTBN1, SRL, SRPX, SSBP1, STIP1, STOM, SUB1, SUCLA2, SUCLG1, SUCLG2, SYNM, SYNPO, SYNPO2, SYNPO2L, TAGLN, TAGLN2, TAX1BP3, TCAP, TF, TGFBI, TGM2, THBS1, TINAGL1, TLN1, TLN2, TMOD1, TMSB4X, TNNC1, TNNI3, TNNT2, TNS1, TNXB, TPI1, TPM1, TPM2, TPM3, TPM4, TST, TTN, TTR, TUBA4A, TUBA8, TUBB, TUFM, TUFT1, TXN, UBA1, UBN2, UGP2, UNC45B, UQCRB, UQCRC1, UQCRC2, UQCRH, UQCRQ, VAMP3, VCAN, VCL, VCP, VDAC1, VDAC2, VIM, VTA1, VTN, WDR1, XIRP1, YBX1, YBX3, YWHAB, YWHAE, YWHAG

Column: mmc3.xlsx-ATTR2-2-Gene_names
Genes (372): A2M, ACAA2, ACAT1, ACO1, ACO2, ACP1, ACSL1, ACTN4, ADD1, ADD2, ADIRF, AEBP1, AHCY, AHCYL2, AHNAK, AHSG, AHSP, AK1, AKR7A2, ALAD, ALB, ALDH1A1, ALDH2, ALDH9A1, ALDOA, ALDOC, ANG, ANGPTL4, ANK1, ANXA1, ANXA5, ANXA6, AOC3, APCS, APEH, APMAP, APOA1, APOA4, APOB, APOC3, APOD, APOE, APOH, AQP1, ARHGDIA, ARHGDIB, ARL6IP5, ATL3, ATP5F1A, ATP5F1B, B2M, BGN, BLVRB, BPGM, BTBD16, BTNL9, C19orf81, C1QA, C1QB, C1QC, C1orf116, C3, C5, C6, C7, C8B, C9, CA1, CA2, CA3, CACNA2D4, CALD1, CALML5, CANX, CAP1, CAPNS1, CASQ1, CAT, CAV1, CAVIN1, CAVIN2, CAVIN3, CCDC102A, CCT5, CCT6A, CCT8, CD36, CD44, CD59, CFAP54, CFB, CFH, CFHR1, CFHR3, CFL1, CILP, CIT, CLTA, CLTB, CLTC, CLU, CNBD2, CNOT2, CNTLN, COL12A1, COL14A1, COL15A1, COL18A1, COL1A1, COL1A2, COL3A1, COL4A1, COL4A2, COL6A1, COL6A2, COL6A3, CORO1A, COX4I1, CP, CRYAB, CS, CSRP1, CXCL14, CYB5A, DAW1, DCN, DENND3, DENR, DES, DLGAP2, DMTN, DPP3, DPYSL2, DTNB, ECHS1, EEF2, EGF, EHD2, ELANE, ELN, EMILIN1, ENO1, EPB41, EPB42, EPHX1, ERH, EZR, F2, FABP4, FABP5, FAH, FASN, FBLN1, FBLN2, FBN1, FERMT3, FGA, FGB, FGG, FHL1, FKBP1A, FLNA, FLOT1, FLOT2, FN1, GAPDH, GC, GCLC, GDI2, GGACT, GLIPR2, GLO1, GPD1, GPS1, GRID1, GSN, GSTO1, GXYLT1, GZMB, H1-0, H4C1, HADHA, HAP1, HBA1, HBB, HBD, HBZ, HLA-C, HNRNPA1, HNRNPA2B1, HNRNPA3, HP, HPRT1, HPX, HRNR, HSPA5, HSPB1, HSPD1, HSPG2, HTRA1, IDH2, IGFBP5, ILK, ITGA2B, ITGB1, ITGB3, ITIH1, ITIH2, ITIH4, JCHAIN, KATNAL2, KDM5B, KRT1, KRT10, KRT2, KRT5, KRT9, LAMA4, LAMB1, LAMB2, LAMC1, LAP3, LASP1, LDHA, LDHB, LMNA, LPL, LRRC36, LUM, LYZ, MAOB, MCAM, MCM6, MICAL3, MORF4L1, MSN, MTHFD1, MYCBP, MYH10, MYH11, MYH9, MYL6, MYO1C, NCAPG2, NEXMIF, NFX1, NID1, NID2, NRGN, NSFL1C, OGN, OLFML3, ORM1, ORM2, PCMT1, PDCD6IP, PEBP1, PFN1, PGD, PGK1, PLG, PLIN1, PLIN4, PNP, POSTN, PPIA, PPM1E, PRDX1, PRDX2, PRDX6, PRELP, PROS1, PRXL2A, PSMA1, PSMA2, PSMB5, PSMC1, PSMD10, PSMD2, PSMD9, PTMA, PTPA, QSOX1, RALGAPA2, RAN, RBM44, RD3, RHOA, RHOQ, RNF40, RPS6KC1, RRAS2, RTN3, RYR1, S100A10, S100A4, S100A6, S100A9, SBSN, SEC61B, SELENBP1, SERPINA1, SERPINA3, SERPINB4, SERPINC1, SERPINF1, SERPING1, SFPQ, SIGLEC16, SLC25A1, SLC25A3, SLC2A1, SLC3A2, SLC4A1, SLIT3, SLPI, SMIM1, SMOC1, SMOC2, SNCA, SNRPD2, SOD1, SOD2, SOD3, SORBS1, SPTA1, SPTAN1, SPTB, SPTBN1, SRI, STIP1, STOM, STX7, TAGLN, TAGLN2, TBCA, TBX22, TCP1, TF, TGFBI, TGM2, THBS1, TINAGL1, TKT, TLN1, TMEM176B, TMSB4X, TNS1, TNXB, TPI1, TPM2, TPM3, TPM4, TRIM47, TRPA1, TTR, TXN, UBA1, UNC13D, UQCRC2, VAC14, VASP, VCL, VCP, VIM, VTN, VWF, WBP2, YWHAB, YWHAE, YWHAG, YWHAZ

Column: mmc3.xlsx-ATTR2-3-Gene_names
Genes (608): A2M, ABI3BP, ABLIM1, ACAA2, ACADM, ACADS, ACADSB, ACADVL, ACAT1, ACO1, ACO2, ACOT13, ACOT9, ACP1, ACSL1, ACSS1, ACTA1, ACTC1, ACTN1, ACTN2, ACTN4, ACTR1A, ADH5, ADHFE1, ADPRHL1, AEBP1, AGL, AHNAK, AIFM1, AK1, AK2, AK3, AK4, AKR1B1, ALB, ALDH2, ALDH4A1, ALDH5A1, ALDH6A1, ALDH7A1, ALDOA, ALDOC, AMBP, ANG, ANKRD1, ANKRD2, ANXA1, ANXA11, ANXA5, ANXA6, APCS, APOA1, APOA4, APOE, APOH, APOOL, ARL3, ARL6IP5, ASAH1, ASPN, ATP2A2, ATP5F1A, ATP5F1B, ATP5F1C, ATP5F1D, ATP5ME, ATP5MF, ATP5MG, ATP5MK, ATP5PB, ATP5PD, ATP5PF, ATP5PO, ATPAF1, BAG3, BANF1, BCAT2, BCKDHA, BCL2L13, BDH1, BGN, BLVRB, C16orf96, C1QBP, C1QTNF5, C3, C8G, C9, CA1, CALR, CANX, CASQ2, CAV1, CAV2, CAVIN1, CAVIN3, CAVIN4, CCT3, CCT4, CCT7, CCT8, CD36, CDH13, CDH2, CES2, CFH, CFHR1, CFL1, CFL2, CISD1, CKB, CKM, CKMT2, CLIC4, CLTC, CLU, CMBL, COA3, COL12A1, COL14A1, COL15A1, COL18A1, COL1A1, COL1A2, COL4A1, COL4A2, COL6A1, COL6A2, COL6A3, COL8A1, COQ3, COQ5, COQ6, COQ7, COQ8A, COQ9, COX4I1, COX5A, COX5B, COX6A1, COX6A2, COX6B1, COX7A1, COX7A2, COX7C, COXFA4, CPNE3, CPT1B, CRAT, CRIP2, CRYAB, CRYM, CRYZ, CS, CSRP3, CSTB, CTNNA1, CTNNA3, CTNNB1, CTSB, CTSD, CYB5A, CYB5B, CYB5R1, CYB5R3, CYC1, CYCS, DAG1, DCHS2, DCN, DCTN2, DCXR, DDB1, DECR1, DES, DGLUCY, DIABLO, DLAT, DLD, DLST, DMAC1, DMD, DOCK1, DPT, DPYSL2, DRG2, DSP, DUSP3, DYNC1H1, ECH1, ECHS1, ECI1, ECI2, EEF1A2, EEF1D, EEF1G, EEF2, EHD2, EHD4, ELN, EMILIN1, ENO1, ENO3, ERP29, ESD, ETFA, ETFB, ETFDH, EZR, F9, FABP3, FAHD1, FAHD2A, FAM162A, FBLN1, FBLN2, FBLN5, FBN1, FGA, FGG, FH, FHL1, FHL2, FITM2, FLNA, FLNC, FLOT2, FLT1, FN1, FTH1, GAA, GANAB, GAPDH, GBE1, GLO1, GOT1, GOT2, GPD1L, GPI, GPT, GPX3, GRHPR, GSN, GSTK1, GSTM3, GSTO1, GSTP1, GYG1, GYS1, H4C1, HADH, HADHA, HADHB, HAGH, HBA1, HBB, HBD, HDHD5, HHATL, HIBADH, HIBCH, HK1, HNRNPA2B1, HNRNPA3, HNRNPK, HPSE2, HPX, HRC, HRG, HSD17B10, HSP90AA1, HSP90AB1, HSPA2, HSPA5, HSPA8, HSPA9, HSPB1, HSPB2, HSPB6, HSPB7, HSPD1, HSPE1, HSPG2, HTRA1, IARS2, IBA57, IDH2, IDH3A, IDH3B, IKBIP, IMMT, ISOC1, ITGA7, ITIH3, IVD, JUP, KCNJ8, KGD4, KIF5B, KRT1, KRT10, L2HGDH, LACTB, LAMA2, LAMA4, LAMA5, LAMB1, LAMB2, LAMC1, LAMP2, LAP3, LBP, LDB3, LDHA, LDHB, LGALS1, LGALS3, LGALS3BP, LMNA, LMNB2, LRPPRC, LRRC47, LTBP1, LTBP2, LUM, MACROD1, MACROH2A1, MAOA, MAOB, MAP3K20, MAP4, MAPRE1, MB, MCCC1, MCCC2, MCEE, MDH1, MDH2, MFGE8, MGST3, MIF, MLIP, MPC2, MRPS34, MRPS7, MT-ATP6, MT-CO1, MT-CO2, MT-CYB, MT-ND1, MT-ND2, MT-ND4, MT-ND5, MTCH2, MXRA7, MYBPC3, MYH10, MYH13, MYH6, MYH7, MYH9, MYL2, MYL3, MYL4, MYL5, MYO1C, MYOM1, MYOM2, MYOM3, MYOZ2, NACA, NDRG2, NDUFA1, NDUFA10, NDUFA11, NDUFA12, NDUFA13, NDUFA2, NDUFA5, NDUFA6, NDUFA7, NDUFA8, NDUFA9, NDUFAB1, NDUFB1, NDUFB10, NDUFB3, NDUFB4, NDUFB5, NDUFB6, NDUFB8, NDUFB9, NDUFS1, NDUFS2, NDUFS3, NDUFS4, NDUFS5, NDUFS7, NDUFS8, NDUFV1, NDUFV2, NDUFV3, NEBL, NES, NFS1, NIBAN1, NID1, NID2, NIPSNAP2, NLRX1, NNT, NPEPPS, NRAP, OBSCN, OGDH, OGN, OPA1, ORM1, OVGP1, OXCT1, P4HB, PACSIN3, PARK7, PCMT1, PCOLCE2, PDHA1, PDHB, PDHX, PDIA3, PDIA6, PDLIM1, PDLIM3, PDLIM5, PDP1, PEBP1, PFKL, PFKM, PFKP, PFN1, PGK1, PGM1, PGM5, PHB1, PHB2, PKM, PKP2, PLEC, PMPCA, POSTN, PPA1, PPIA, PPP1R12C, PPP5C, PRDX1, PRDX2, PRDX3, PRDX5, PRDX6, PRELP, PRKAR1A, PSAP, PSMA6, PSMC5, PSMD6, PTGDS, PTGES2, PUS7, PYGB, PYGM, RAB21, RAB7A, RAD23B, RMDN1, RNH1, RPL18A, RPL31, RPL4, RPL7, RPS14, RPS16, RPS20, RPS25, RPS3, RPSA, RRAS, RRAS2, RSU1, RTN4, RTRAF, S100A1, S100A10, S100A13, S100A4, SAMM50, SCO1, SDHA, SDHB, SEC22B, SELENBP1, SERPINA1, SERPINB6, SERPINC1, SERPINE2, SERPINH1, SFRP1, SGCA, SGCB, SGCD, SIRT5, SLC25A11, SLC25A12, SLC25A20, SLC25A3, SLC25A4, SLC25A5, SLC25A6, SLC27A6, SLC4A1, SLMAP, SMPX, SMYD1, SNTA1, SOD1, SOD2, SORBS1, SORBS2, SPTAN1, SPTB, SPTBN1, SRI, SRL, SRPX, SSBP1, STBD1, STOM, STOML2, SUCLA2, SUCLG1, SUCLG2, SYNM, SYNPO, SYNPO2, SYNPO2L, SYVN1, TACO1, TAGLN2, TCAP, TF, TGFBI, TGM2, THBS4, THSD4, TIMM13, TIMM44, TIMP3, TINAGL1, TLN1, TLN2, TMEM65, TMOD1, TNNC1, TNNI3, TNNT2, TNXB, TOLLIP, TOMM70, TPI1, TPM1, TPM2, TPM3, TPM4, TPP1, TPR, TRAP1, TRIM4, TST, TTN, TTR, TUBA4A, TUBA8, TUBB4A, TUBB4B, TUBB6, TUFM, UBA1, UBE2I, UGP2, UQCR10, UQCR11, UQCRB, UQCRC1, UQCRC2, UQCRQ, VCAN, VCL, VCP, VDAC1, VDAC2, VDAC3, VIM, VPS35, VTN, WARS1, WDR1, XDH, XIRP1, YWHAB, YWHAZ

Column: mmc3.xlsx-ALl2-1-Gene_names
Genes (602): A2M, A4GALT, ABI3BP, ACTN1, ACTN4, ACTR1A, ACTR3, ADAM15, ADAMTS1, ADD3, ADH5, AEBP1, AHNAK, AHNAK2, AHSG, ALB, ALDH1A1, ALDH2, ALDH9A1, ALDOA, ALDOC, ALYREF, AMBP, ANG, ANPEP, ANTXR2, ANXA1, ANXA11, ANXA4, ANXA5, ANXA6, ANXA7, AOC3, APCS, APOA1, APOA2, APOA4, APOB, APOC1, APOC2, APOC3, APOD, APOE, APOH, ARHGDIA, ARL6IP5, ARPC2, ARPC3, ARPC4, ASPN, ATP5F1A, ATP5F1B, ATP5MF, ATP5PO, ATP6AP1, ATP8B2, AZGP1, B2M, BGN, BLMH, BLVRB, BRD10, BTN1A1, C1QA, C1QB, C1QBP, C1QC, C1R, C1S, C3, C4A, C4B, C4BPA, C4BPB, C5, C6, C7, C8A, C8B, C8G, C9, CALD1, CALML5, CALR, CAMK2A, CAMP, CANX, CAP1, CAPG, CAPN1, CAPN2, CAPZB, CASP14, CAT, CAV1, CAVIN1, CAVIN3, CBR1, CBR3, CCDC80, CCL18, CCL19, CCN2, CCN5, CD34, CD44, CD63, CD74, CD9, CDC42, CDH1, CDH13, CFD, CFH, CFL1, CHMP4A, CHRD, CHRDL1, CHST14, CILP, CKB, CLEC3B, CLIC1, CLTC, CLU, CNN1, COL12A1, COL14A1, COL15A1, COL16A1, COL17A1, COL18A1, COL1A1, COL1A2, COL21A1, COL3A1, COL4A2, COL5A2, COL6A1, COL6A2, COL6A3, COL6A6, COL8A2, CORO1A, COX7A2, CP, CPA3, CPB2, CPZ, CRIP2, CRISPLD2, CROCC, CRYAB, CS, CST3, CST6, CSTA, CSTB, CTSB, CTSD, CTSF, CTSG, CUX1, CXCL12, CXCL14, CYB5R1, CYB5R3, DAD1, DBI, DCD, DCN, DLST, DMKN, DNAJB9, DPT, DPYSL2, DSC1, DSC3, DSG1, DSP, DSTN, ECM1, ECM2, EEF1G, EEF2, EFEMP1, EFEMP2, EHD2, EHD4, ELN, EMILIN1, EMILIN2, ENO1, EPB41L2, EPHX1, EPPK1, EZR, F10, F12, F13A1, F2, F9, FABP4, FABP5, FAM180B, FAU, FBLN1, FBLN2, FBLN5, FBLN7, FBN1, FGA, FGB, FGG, FGL2, FHL1, FLG, FLG2, FLNA, FLNB, FN1, FSCN1, FTH1, FTL, GALNT16, GANAB, GAPDH, GAS6, GC, GDI2, GNAI2, GNG12, GPATCH1, GPI, GPLD1, GPNMB, GPX3, GREM2, GSDMA, GSN, GSTM3, GSTP1, H1-0, H1-10, H1-5, H2AC21, H4C1, HADHA, HADHB, HBA1, HBB, HBD, HEATR5A, HK1, HLA-DRA, HNRNPA2B1, HNRNPA3, HNRNPD, HNRNPF, HNRNPK, HNRNPM, HNRNPR, HNRNPU, HNRNPUL2, HP, HP1BP3, HPSE2, HPX, HRG, HSP90AB1, HSP90B1, HSPA2, HSPA5, HSPA6, HSPA8, HSPA9, HSPB1, HSPG2, HTRA1, HTRA3, IGFALS, IGFBP6, IGSF10, IL17D, IQGAP1, ITIH1, ITIH2, ITIH3, ITIH4, ITIH5, ITM2B, JCHAIN, JUP, KCTD12, KDM3B, KLK7, KLKB1, KNG1, KPLCE, KPRP, KRT1, KRT10, KRT13, KRT14, KRT15, KRT17, KRT19, KRT2, KRT5, KRT7, KRT77, KRT78, KRT8, KRT80, KRT9, KRTDAP, LAMA4, LAMA5, LAMB2, LAMC1, LAP3, LASP1, LBP, LDHA, LDHB, LEP, LFNG, LGALS1, LGALS3, LGALS7, LMNA, LMNB2, LPL, LRP1, LSM4, LTBP2, LTF, LUM, LY96, LYZ, MAMDC2, MAN1A1, MAP2K7, MAPK9, MARCO, MATN2, MDH1, MDH2, MDK, METRNL, MFAP4, MFAP5, MFGE8, MGAT1, MGP, MGST3, MMP19, MMP2, MPO, MSN, MTAP, MXRA5, MYH11, MYH13, MYH9, MYL6, MYLK, MYO1C, NACA, NDRG1, NID1, NID2, NPM1, NSF, NTN1, NUCLEOLIN, OAF, OGN, OLFML1, OLFML2A, OLFML3, OSTN, P4HB, PAFAH1B2, PARK7, PCBP1, PCBP2, PCMT1, PCNX2, PCOLCE, PCOLCE2, PCYOX1, PDCD6, PDCD6IP, PDGFRL, PDIA3, PDIA6, PEBP1, PFN1, PGK1, PGLYRP2, PGM5, PHB2, PIGR, PIP, PKM, PKP1, PLA2G2A, PLA2G7, PLEC, PLG, PLP2, PLS3, PLTP, PODN, POF1B, POLR3D, PON1, POSTN, PPIA, PPIB, PPIC, PPL, PRDX1, PRDX2, PRDX3, PRDX5, PRDX6, PRELP, PRG4, PRKCSH, PROS1, PSAP, PSMA1, PSMA4, PSMA6, PSMB6, PSME1, PSME2, PTBP1, PTGDS, PTMA, PTPRS, PTX3, PYGB, QSOX1, RAB7A, RACK1, RAD23B, RALGAPA2, RALY, RALYL, RAN, RNASE4, RNH1, RPL11, RPL13, RPL18, RPL19, RPL21, RPL22, RPL24, RPL28, RPL29, RPL3, RPL35, RPL36, RPL38, RPL4, RPL5, RPL6, RPL7, RPL7A, RPL8, RPL9, RPLP1, RPLP2, RPN1, RPS10, RPS13, RPS14, RPS16, RPS19, RPS20, RPS23, RPS24, RPS25, RPS28, RPS3, RPS3A, RPS4X, RPS5, RPS7, RPS8, RPS9, RPSA, RTN4, RYR2, S100A10, S100A11, S100A13, S100A14, S100A4, S100A6, S100A8, SAA4, SBSN, SCPEP1, SEMA3C, SERPINA1, SERPINA12, SERPINA3, SERPINA4, SERPINB12, SERPINB5, SERPINE2, SERPINF1, SERPINF2, SERPING1, SFN, SFRP1, SFRP2, SH3BGRL3, SHBG, SLIT2, SLIT3, SMOC2, SNRPD1, SOD1, SOD2, SOD3, SPON1, SPON2, SPP2, SPTAN1, SPTBN1, SRP14, SRPX, SRPX2, SRSF3, SRSF7, STAB1, STATH, SUB1, SVEP1, SYPL1, TACSTD2, TAGLN, TAGLN2, TALDO1, TF, TFAM, TGFBI, TGM1, TGM3, THY1, TIMM10, TIMP3, TINAGL1, TKT, TLN1, TMEM43, TMPO, TMT1A, TNC, TNFAIP2, TNFSF13, TNIP3, TNXB, TPI1, TPM1, TPM3, TPM4, TPP1, TPPP3, TRIM29, TRIM4, TTR, TUBA4A, TUFM, TXN, UBA1, UQCRC2, UTRN, VAT1, VCAN, VCL, VCP, VDAC1, VDAC2, VIM, VTN, WDR1, WNT11, XRCC6, YWHAB, YWHAE, YWHAG, YWHAH, YWHAZ, ZG16B, ZNFX1

Column: mmc3.xlsx-ALl2-2-Gene_names
Genes (252): A2M, ABI3BP, ACAA2, ACSL1, ADAMTSL1, ADH1B, ADH5, ADIRF, AGT, AHNAK, AHSG, AKAP12, ALB, ALDH2, ALDOA, AMBP, ANXA1, ANXA5, ANXA6, AOC3, APCS, APMAP, APOA1, APOA2, APOA4, APOB, APOC1, APOC2, APOC3, APOE, APOH, ASPN, ATP5F1B, ATP5MG, ATP5PB, ATP5PO, B2M, BANF1, BCAP31, BGN, C1R, C3, C5, C9, CA1, CALD1, CALR, CALU, CAP1, CAPG, CAV1, CAVIN1, CAVIN2, CCDC80, CD36, CD9, CENPF, CEP192, CFH, CFL1, CHRDL1, CILP, CLEC3B, CLTC, CLU, COL10A1, COL12A1, COL14A1, COL15A1, COL1A1, COL1A2, COL3A1, COL4A1, COL4A2, COL5A1, COL6A1, COL6A2, COL6A3, COL8A1, COL8A2, CP, CPA3, CPB2, CRISPLD2, CRYAB, CS, CSRP1, CSTB, CXCL14, CYFIP2, DBI, DCD, DCN, DSTN, ECHS1, EHD2, ELN, ENO1, EPHX1, F13A1, F2, FABP4, FABP5, FASN, FBN1, FGA, FGB, FGG, FHL1, FLG, FLNA, FN1, FTH1, GAPDH, GDI2, GPD1, GPI, GSN, GSTP1, H4C1, HADHA, HBA1, HBB, HBD, HNRNPA2B1, HNRNPK, HNRNPM, HNRNPU, HP, HPR, HPX, HRG, HSP90AB1, HSP90B1, HSPA5, HSPA8, HSPB1, HSPD1, HSPE1, HSPG2, HTRA1, IGLL5, ITIH1, ITIH2, ITIH4, ITIH5, KIAA1217, KRT1, KRT10, KRT17, KRT2, KRT5, KRT9, LAMC1, LASP1, LBP, LDHA, LDHB, LECT2, LGALS3, LIPE, LMNA, LPP, LUM, MCAM, MCM3AP, MXRA5, MYH9, MYO1C, NEDD4, OGN, OPTN, P4HB, PALM, PCOLCE, PDGFRL, PDIA3, PEBP1, PFN1, PGK1, PKM, PLA2G2A, PLEC, PLIN1, PLIN4, PLS3, POSTN, PPIB, PRDX1, PRELP, PRG4, PRSS23, PRXL2A, PTMS, RAN, RPL12, RPL13, RPL15, RPL35A, RPL38, RPL3L, RPL4, RPL6, RPL7, RPS11, RPS16, RPS23, RPS3A, RTN4, S100A10, S100A4, S100A6, SDHA, SERPINA1, SERPINA3, SERPINC1, SERPINE2, SERPINF1, SERPINF2, SFRP1, SFRP2, SFRP4, SLC4A1, SMARCC1, SOD2, SPTBN1, SRPX, STOM, SYNM, TAGLN, TAGLN2, TF, TGFBI, TIMP3, TKT, TLN1, TMSB4X, TNC, TNS1, TPI1, TPM4, TTR, TXN, UQCRC2, VCAN, VCL, VIM, VPS35, VTN, XRCC5, XRCC6, YWHAG

Column: mmc3.xlsx-ALl2-3-Gene_names
Genes (493): ABI3BP, ABLIM1, ACAA2, ACADM, ACADS, ACADSB, ACADVL, ACAT1, ACO1, ACO2, ACOT13, ACOT9, ACSL1, ACSS1, ACTA1, ACTBL2, ACTN1, ACTN2, ACTN4, ACTR1A, AEBP1, AHNAK, AIFM1, AK1, AK2, AK3, AK4, AKR1A1, ALB, ALDH2, ALDH4A1, ALDH6A1, ALDOA, ALDOC, AMBP, ANO6, ANXA1, ANXA11, ANXA5, ANXA6, ANXA7, APCS, APOA1, APOA4, APOE, APOO, APPL2, ARHGAP17, ARL6IP5, ASPN, ATCAY, ATP1B1, ATP5F1A, ATP5F1B, ATP5F1C, ATP5F1D, ATP5MF, ATP5MG, ATP5MK, ATP5PB, ATP5PD, ATP5PF, ATP5PO, BANF1, BCAM, BCAT2, BCKDHA, BGN, BSG, C12orf42, C1QC, C3, C8G, C9, CA1, CALCA, CALD1, CALML5, CALR, CANX, CASQ2, CAT, CAVIN1, CCDC80, CCNF, CD59, CDH13, CDH2, CHAF1A, CHCHD3, CHGA, CILP, CISD1, CKB, CKM, CKMT2, CLIC1, CLIC5, CLTC, CLU, COA6, COL12A1, COL14A1, COL15A1, COL18A1, COL1A1, COL1A2, COL3A1, COL4A1, COL4A2, COL6A1, COL6A2, COL6A3, COL8A1, COQ8A, COQ9, COX17, COX4I1, COX5A, COX5B, COX6B1, COX6C, COX7A1, COX7A2, COX7A2L, COXFA4, CPT1B, CRIP2, CRYAB, CRYM, CRYZ, CS, CSAG2, CSRP3, CSTA, CSTB, CTNNA1, CTNNA3, CTSD, CUL2, CYB5R3, CYCS, CYGB, DAG1, DCN, DECR1, DES, DGLUCY, DIRAS1, DLAT, DLD, DLG2, DLST, DMD, DNAH8, DNAJB9, DSG1, DSP, DSTN, DTNA, ECH1, ECHS1, ECI1, ECI2, EEF1A2, EEF1B2, EFEMP1, EHD4, ELN, EMILIN1, ENO1, ENO3, ETFA, ETFB, F9, FABP3, FABP4, FBLN1, FBLN2, FBLN5, FBN1, FGA, FGB, FGG, FH, FHL1, FHL2, FIS1, FLG2, FLNA, FLNC, FN1, FTH1, FXYD1, GAPDH, GDI1, GJA1, GLUD1, GNAI2, GNB1, GOLGA2, GOT1, GOT2, GPC1, GPI, GPX3, GSN, GSTK1, GSTP1, GYS1, H4C1, HADH, HADHA, HADHB, HBA1, HBB, HBD, HIBADH, HK1, HNRNPA2B1, HNRNPA3, HRC, HRNR, HSD17B10, HSP90AA1, HSP90AB1, HSPA5, HSPA8, HSPA9, HSPB1, HSPB6, HSPD1, HSPG2, HTRA1, IDH2, IDH3A, IFNK, ILK, IMMT, ITGAM, ITGB1, ITIH1, ITIH2, ITIH3, ITIH4, JUP, KIF15, KRT1, KRT10, KRT16, KRT2, KRT5, KRT6B, KRT9, LAMA2, LAMA5, LAMB1, LAMB2, LAMC1, LBP, LDB3, LDHA, LDHB, LDOC1, LETM1, LGALS1, LGALS3BP, LMNA, LMO7, LPL, LPP, LTBP1, LTBP2, LUM, LYZ, MAP4, MAP7D3, MB, MCCC1, MDH1, MDH2, MDN1, MGP, MGST3, MRTO4, MT-CO2, MT-ND1, MT-ND2, MT-ND5, MUSTN1, MXRA5, MXRA7, MYADM, MYBPC3, MYH13, MYH14, MYH6, MYH7, MYH9, MYL2, MYL3, MYL5, MYL6, MYLK3, MYOM1, MYOM2, MYOM3, MYOZ2, MYZAP, NACA, NDUFA10, NDUFA11, NDUFA12, NDUFA13, NDUFA2, NDUFA5, NDUFA8, NDUFA9, NDUFB1, NDUFB10, NDUFB11, NDUFB4, NDUFB5, NDUFB6, NDUFB8, NDUFB9, NDUFC2, NDUFS1, NDUFS2, NDUFS3, NDUFS4, NDUFS5, NDUFS7, NDUFV1, NDUFV2, NEBL, NES, NEXN, NID1, NID2, NIPSNAP2, NNT, NONO, NRAP, OAF, OFD1, OGDH, OR5D13, OXCT1, P4HB, P4HTM, PACSIN3, PALM2AKAP2, PARK7, PCMT1, PCOLCE, PCOLCE2, PDE10A, PDHA1, PDHB, PDIA3, PDIA6, PDLIM1, PDLIM3, PDLIM5, PEBP1, PFKM, PFKP, PFN1, PGK1, PGM5, PHB2, PHYHIP, PIEZO2, PIK3CA, PKM, PKP2, PLEC, PLEKHG5, PLG, PLGRKT, POSTN, PPIA, PPP1R12B, PRDX1, PRDX2, PRDX3, PRDX5, PRDX6, PRELP, PTGDS, PURA, PYGB, REEP5, RNF20, RPL28, RPLP1, S100A1, S100A9, SAA4, SBSN, SDHA, SDHB, SEC23IP, SERPINA1, SERPINA3, SERPINC1, SERPINE2, SFPQ, SGCB, SGCD, SLC25A11, SLC25A12, SLC25A3, SLC25A4, SLC2A3, SLC4A1, SLMAP, SMPX, SMYD1, SNX2, SNX6, SOD1, SOD2, SORBS1, SORBS2, SPAG17, SPATA31H1, SPON1, SPTAN1, SPTB, SPTBN1, SRL, SRPX, SSPN, STAT5B, SUCLG2, SVIL, SYNM, SYNPO, SYNPO2L, TAGLN, TAGLN2, TCF3, TF, TGFBI, TGM2, THBS1, THBS4, TIMP3, TINAGL1, TLN1, TLN2, TMED2, TMSB4X, TNNC1, TNNI3, TNNT2, TNS1, TNXB, TOM1, TPI1, TPM1, TPM2, TPM3, TPM4, TRAF3IP2, TTN, TTR, TUBB3, TUBB6, TUFM, TXN, UQCRB, UQCRC1, UQCRC2, UQCRH, VCL, VCP, VDAC1, VDAC2, VDAC3, VGF, VIM, VTN, VWF, WDR1, XIRP1, YBX1, YWHAE, YWHAQ, YWHAZ, ZYX

Column: mmc3.xlsx-ALl2-4-Gene_names
Genes (232): A1BG, A2M, ACTN1, ACTN4, ADAM18, AGT, AHNAK, AHSG, ALB, ALDOA, AMBP, ANKRD11, ANKRD40, ANXA1, ANXA2, ANXA5, ANXA6, AOC3, APCS, APOA1, APOA4, APOB, APOC3, APOE, APOH, ARL6IP5, ASPN, ATP5F1A, ATP5F1B, ATRIP, AZGP1, AZU1, BGN, BLVRB, C12orf42, C1QB, C1QC, C3, C4A, C4B, C5, C8G, C9, CA1, CACNA2D3, CAPG, CAT, CAVIN1, CBY2, CDYL, CENPT, CHAF1A, CILP, CLEC3B, CLU, CNN1, COL14A1, COL18A1, COL1A1, COL1A2, COL2A1, COL3A1, COL4A1, COL4A2, COL4A6, COL5A1, COL5A2, COL6A1, COL6A2, COL6A3, CP, CPA4, CPB2, CRYAB, CTSG, DBNL, DES, DNAH8, DNAJB13, DNALI1, DNASE1L3, DOCK9, DPT, DSG1, EEF2, EHD2, ELANE, EMILIN1, ENO1, F9, FAM151B, FAM24A, FBLN1, FBN1, FERMT3, FGA, FGB, FGG, FLNA, FN1, FTH1, FTL, GAPDH, GCC1, GNG12, GSN, GSS, GSTP1, GTF2I, H4C1, HBA1, HBB, HBD, HIF1AN, HLA-A, HNRNPA1, HNRNPA2B1, HNRNPA3, HNRNPCL2, HP, HPX, HRG, HRNR, HSPA8, HSPB1, HSPG2, IGF2BP3, ITIH1, ITIH2, ITIH4, JCHAIN, KIAA0408, KRT1, KRT10, KRT2, KRT5, KRT9, LAMA5, LAMB2, LAMC1, LBP, LCP1, LMNA, LRG1, LTBP2, LTF, LUM, LYZ, MAP4K1, MCAM, METTL16, MGP, MPO, MTA3, MYH11, MYH9, MYO1C, NF2, NID1, OSBPL5, PARK7, PCDHB11, PCDHGA8, PDLIM3, PFN1, PGBD5, PKM, PLEC, PLG, PLIN1, PMS2, POF1B, POSTN, PPIA, PRDX2, PRELP, PRG4, PTGDS, RAB7A, RASL11A, RB1CC1, RNASE3, RNASE4, RPEL1, RPS19, SAA4, SAMHD1, SERPINA1, SERPINA10, SERPINA3, SERPINC1, SERPINF1, SETDB2, SH3BGRL3, SLC12A5, SLC25A3, SLC4A1, SMYD3, SOD3, SRPX, STK33, STOM, TAGLN, TAGLN2, TCF19, TF, TGFBI, THBS1, TIMP3, TINAGL1, TLN1, TMC1, TMEM109, TNC, TNS1, TPI1, TPM1, TPM2, TTLL3, TTR, TYK2, UBA1, UGT2B7, VCL, VCP, VIM, VTN, VWF, WDR36, ZFAND2A, ZNF394, ZNF853

Column: mmc3.xlsx-ALk2-1-Gene_names
Genes (393): A2M, ABI3BP, ACTN1, ACTN4, ADAM15, ADAMDEC1, ADAMTS1, ADAMTS2, ADAMTSL3, ADCY10, AEBP1, AGT, AGTPBP1, AHNAK, AHSG, AKR1A1, ALB, ALCAM, ALDOA, AMBP, ANG, ANXA1, ANXA5, ANXA6, APCS, APLP2, APOA1, APOA4, APOB, APOC1, APOC2, APOC3, APOD, APOE, APOH, APOL1, APP, ARF4, ARL6IP5, ARPC4, ASPN, ATP5F1B, AZGP1, B2M, B4GALT5, BACH1, BANF1, BGN, BLVRB, BPIFA1, BPIFB1, C1QA, C1QB, C1QC, C1R, C1S, C3, C4A, C4B, C4BPA, C4BPB, C5, C6, C7, C8A, C8B, C8G, C9, CA1, CALD1, CALR, CAMK2A, CAP1, CAPG, CAPN1, CAT, CAVIN1, CCDC80, CCL18, CCL19, CCN1, CD14, CD44, CDH1, CEMIP, CFB, CFD, CFH, CFI, CFL1, CHRD, CHRDL1, CHRDL2, CILP, CLEC11A, CLEC3B, CLIC1, CLTC, CLU, COL12A1, COL14A1, COL15A1, COL16A1, COL17A1, COL18A1, COL1A1, COL1A2, COL3A1, COL4A2, COL5A1, COL5A2, COL6A1, COL6A2, COL6A3, COL8A1, COMP, CORO1A, CP, CPB2, CPXM2, CPZ, CRABP2, CRIP1, CRIP2, CRISPLD1, CRLF1, CSRP1, CTSB, CTSD, CTSF, CTSG, CTSH, CTSZ, CXCL14, CYB5R3, DCN, DNAAF19, DPYSL2, DPYSL3, DSTN, ECM2, EEF1D, EEF1G, EFEMP1, EFEMP2, ELANE, ELN, EMILIN1, ENO1, F10, F12, F13A1, F2, F9, FBLN1, FBLN2, FBLN5, FBN1, FGA, FGB, FGG, FLNA, FN1, FNDC1, FRZB, FTH1, FTL, GAPDH, GASK1B, GC, GDI2, GNB1, GPC4, GPC6, GPX3, GREM1, GSN, GSTP1, H1-0, H4C1, HABP2, HBA1, HBB, HBD, HGF, HLA-DPA1, HLA-DRB1, HMCN1, HNRNPA2B1, HNRNPK, HNRNPM, HPX, HRG, HRNR, HSP90AB1, HSP90B1, HSPA5, HSPB1, HSPG2, HTRA1, HTRA3, IGF2, IGFALS, IGFBP3, IGFBP5, IGL, IGSF10, IQGAP1, ITGB1, ITIH1, ITIH2, ITIH4, ITIH5, JCHAIN, KHDC4, KLKB1, KNG1, KRT1, KRT10, KRT2, KRT5, KRT9, LAMB2, LAMC1, LBP, LCP1, LDHA, LDHB, LECT2, LGALS1, LMNA, LOXL1, LRP1, LTBP2, LTF, LUM, LYZ, MAN1A1, MAP3K19, MARCO, MFAP2, MFAP4, MFAP5, MFGE8, MGAT1, MGP, MIF, MINPP1, MMP1, MMP2, MMRN1, MPO, MSN, MXRA5, MYH9, MYL6, NDNF, NNMT, NRP1, NTN1, NUTF2, OAF, OBSCN, OGN, OLFML1, OLFML3, ORM1, ORM2, P4HB, PAMR1, PCOLCE, PCOLCE2, PCSK5, PDGFRL, PDIA4, PFN1, PGK1, PGLYRP2, PI16, PKM, PLA2G2A, PLEC, PLG, PLTP, PLXDC2, PODN, PON1, POSTN, PPIA, PPIB, PRDX1, PRDX2, PRDX5, PRDX6, PRELP, PRG4, PROS1, PRSS23, PTGDS, PXDN, QSOX1, REG3A, RNASE3, RNASE4, RNF213, RPL11, RPL8, RPS14, RPS16, RPS20, RPS28, RPS4X, RPSA, RYR2, S100A10, S100A4, S100A6, SAA4, SDC1, SEMA3B, SEMA3C, SERPINA1, SERPINA10, SERPINA3, SERPINA4, SERPINC1, SERPIND1, SERPINE2, SERPINF1, SERPINF2, SERPING1, SFPQ, SFRP1, SFRP2, SFRP4, SH3BGRL3, SIGLEC16, SLC12A5, SLC4A1, SLIT2, SLIT3, SLPI, SMOC2, SOD3, SPON1, SPON2, SRPX, SRPX2, SRSF2, STAB1, STK10, SULF1, SVEP1, TAGLN, TAGLN2, TF, TFPI, TGFBI, TGM2, THBS1, THBS2, THBS4, THY1, TIMP1, TIMP3, TINAGL1, TLN1, TMED10, TMSB4X, TNC, TNFSF13, TNXB, TPI1, TPM4, TPP1, TTN, TTR, TXN, TXNDC5, TYMP, UBA1, VAT1, VCAN, VCL, VIM, VPS35, VSIG4, VTN, WDR1, YWHAG, YWHAZ, ZDBF2, ZIC5
